Paper: PMC12100621
Gene lists read by software from the paper's tables and supplementary files (Rummagene). Names were converted to human gene symbols, whatever the organism studied; row order is not kept.

Column: supplementary_table_1_bbaf229.xlsx-Target_Info-Gene
Genes (2164): PSMA5, TUBB8, ADRB1, CYP51A1, SLC2A2, RPS6, ECH1, THPO, ALDH2, CXCR4, CXCL8, RPS6KA1, GARS1, KARS1, CHRM2, CYP3A7, SMO, THRB, ALKBH5, HDAC9, KCNC1, DCTD, SENP6, ARNT, ADCK1, BRSK2, EZR, TTR, SLCO4A1, PAOX, LCK, PFKP, MAP3K8, PTGS2, HIF1A, ERAP1, POLH, HMBS, PRKCG, CBFB, LDHA, MKNK2, PDE4D, CXCR3, PTPRE, CTSG, CA1, MAP3K2, MTREX, EGLN1, EIF4G1, TLR9, PCSK7, UGT2B28, STING1, PPARD, ABCB4, IKBKB, LCT, CGAS, PIP5K1C, UGT1A1, GPR151, KLK7, STK11, MAPT, PRKCI, MAP1LC3C, SULT1C4, P2RX1, SKP2, KDM4A, CYP2C9, NDUFA1, HDAC4, ITK, RIN1, EIF4EBP1, TST, PKMYT1, HINT1, DPYD, MST1R, PIN1, KCNJ6, SLCO1B1, TUBA1C, KRAS, CYP4B1, NR2E1, GPR18, ATP1A1, MASTL, MYH14, FKBP1A, CDC42, PDE8B, DAGLA, RPS6KA5, RECQL, FKBP3, MMP12, MLST8, HSD17B2, SNUPN, FGFR3, CUL1, HSD17B14, MDM2, DICER1, CELA1, SUMO2, EBP, KCNA5, GPR119, TK1, NDUFB9, AKR1C2, CCR6, RBBP4, PRKCQ, CD209, VCP, SSTR5, MCHR2, ACMSD, TAS2R16, NLRP3, VAV1, ACE, APOBEC3F, ABHD12, GRK4, PTPRF, IDO1, GTPBP4, TAOK2, OLR1, PSMD14, CAMK2B, SLC36A1, TUBA3C, RPS6KA6, ACVRL1, KCNMA1, SIGMAR1, EPHB2, KDM6A, UGT2B17, GZMB, GABRB2, CAMK2G, YWHAE, CRABP2, CDC25B, ADH6, ALDH1A1, JAK1, SLC1A2, SIK3, SLC22A16, FIBCD1, FEN1, MARK1, HIPK3, ITGB2, NOTUM, ADRA2B, PRMT5, PRKX, PGAM1, HTR3B, TFE3, NDUFV1, GLI2, PARP12, F11, HSPA1B, CLGN, DNMT1, PLAU, NDUFS1, P2RY4, RIOK2, KCNQ2, APBA1, CAT, EIF2AK3, IGF1R, ABL2, TPI1, RAC1, OPN1LW, SLC22A7, NEU2, CRHR1, PAK2, POU2F2, BCL2A1, PTGER2, NDUFAB1, NEK9, SNRNP200, TAS1R1, SMC2, HNF4A, SLC6A6, APOA1, CYP2B6, INSRR, PGRMC1, ERCC2, ESRRB, CDK5, CHAT, CALCRL, PI4K2B, ANXA2, HDAC7, ACACB, PIK3CA, RHO, PIP4K2A, SLC2A4, MDN1, CPA1, GRIK2, P2RX5, GABRB3, LIG1, PRMT1, PSMB10, MYLK2, GRK7, IL15, KCNE1, PRKCH, CACNG5, CD207, DUT, CYP2C8, STK10, CKM, RNASEL, EPHA4, ENTPD1, MAP4K4, NCOA1, TNF, MAN2A1, MET, EPHA3, SLC22A6, RXRA, BMPR1B, TUBB8B, NDUFS5, GFER, CYC1, POR, VRK1, HSPE1, MAT2A, ESRRA, INSR, CSNK1A1L, TBXAS1, AAK1, SOAT1, GYS2, CDK4, HKDC1, LY96, FNTB, SLC16A3, KDM1A, CDK13, PREP, CHD4, FXYD2, DSTYK, SMN1, CAMK2D, CPB2, RIPK3, VHL, NOX4, SCN1A, KMT2A, LARS1, ACAD11, FOLR2, SOST, CRYAA, ALDH5A1, NDUFS6, DHODH, PDIA3, TAS2R14, ODC1, NOS1, ALOX5, SMAD2, CBX1, CA6, MACROD1, PSEN1, PPARA, ADCY5, TEC, NPC1, PIK3C2B, DHCR24, PDE3B, FES, LIPG, SLC47A1, DAPK3, ERBB2, LDLR, USP47, GP6, TRPV4, PLCG1, STK36, AGL, PGD, GRM7, MTNR1B, FUT4, AKR1C1, CSNK1E, PDF, CACNB4, MAP1LC3A, RIPK1, CACNA2D3, TDO2, BAX, MUSK, RAB2A, CDKL1, STK26, STK35, PRSS3, SLC7A3, BLK, SNRK, OPRD1, TUBA8, LPL, SREBF2, CYP1A1, HAL, PIK3C3, ACE2, SMG1, ADRB2, EPHB4, SLCO1C1, MT-ND5, SLC6A15, ADH4, SIRT3, KCNJ11, DDX42, PARP15, PLEC, SLC28A1, CCND3, LSS, UGT1A7, KCNA3, CLEC6A, MMP2, GABRR3, CYP2R1, PRKCZ, TOP2B, PBK, SRD5A2, RAPGEF3, AURKC, PRP4K, HPGDS, PRKACA, GRM8, PIM1, MMP8, P2RY2, BRD9, MAPK4, KDM6B, AHCY, G6PC1, CTRB1, AMY1C, SBK1, SLC6A1, CDK1, GRIN2D, AGER, FOS, CTBP2, RAD52, GUK1, GRM4, F2RL1, ELAVL3, ULK2, RUVBL1, STK39, SLC23A1, BRCA1, SLC22A4, CYP27B1, IKBKE, PHF8, PKLR, LAP3, GNAI1, CYP2C19, NFKB1, CHRM4, IGFBP3, PAK1, CHRNA4, HCAR2, PRKCE, NR4A2, NADK, RAD54L, CALCA, NEK1, PRDX1, TUBA4A, NDUFA10, CYP4A22, TRAP1, TPM4, GCGR, NMUR2, ULK3, ABCG2, EIF2AK1, NPBWR1, STK38, AKR1C4, RASGRP1, IRAK1, SLC25A21, APH1B, PIP4K2C, GRIN3B, PGK2, OPRK1, CASK, KSR1, ACTR2, PDK4, KDM4E, DGAT1, RAB9A, GABRG3, TSSK2, CES2, PHPT1, CMA1, TRPV2, PTPN6, APAF1, C5AR1, GRIA4, SARM1, TRPV1, NDUFB4, KAT5, TUBB6, DYRK2, MAPKAPK2, RORC, PPP3CA, MERTK, XIAP, EDNRA, ACVR2A, FECH, SULT4A1, NDUFB10, MCHR1, SCN9A, F2R, HDAC6, SRPK2, RBBP7, CCNC, SCN11A, TM4SF5, MTTP, VRK2, TIE1, CRK, PRODH2, CA4, CCR4, GPER1, RBP4, CD44, PSMB2, SCN10A, F2, STK32B, HTR1E, MAP3K19, PTPN7, HDAC5, RIOK1, SIRT2, PSMB3, NLK, TRIM33, GRM3, CHUK, MDH2, ADAM9, MAPK8, KDM7A, HSD17B3, GABBR2, BIRC2, UBE2D3, CHRNA3, CAMKK1, PLD2, CSNK2A3, SCN4A, WNK3, CALM3, GGT1, SERPINA7, ANTXR2, LGALS9, BMPR2, FDPS, COMT, ABHD6, PRKAB1, MAP3K21, KCNA6, ERBB4, BIRC7, HPGD, OTC, UGT2B15, MAP2K6, PTK2, CCR1, STK25, GRIN2A, SLC1A3, PTGIR, NR1H2, ACP3, SENP8, PGC, ENTPD3, ITGA4, CTRC, ASGR1, STAT3, CD81, RELA, GNAI2, EPHB1, NEU4, AVPR1B, PTPN22, POLA1, SLC9B2, KIT, HLA-DRB1, PTGES3, CYSLTR1, GLRA1, SLC37A4, UGT1A6, GABRA1, CCNA2, AGTR2, CARS1, GLUL, GABRA4, HTR2A, PTGER1, CTSB, CA12, NEK5, PHKG1, EIF2AK2, ABCC5, TXNRD3, LTK, CDK14, NDUFA8, TSPO, PTPRA, TEK, CCNE2, CDKL5, GSTM1, FBP1, ACVR1B, FOLH1, FANCF, PIM3, CDK3, MAST1, IMPDH2, TAS2R10, MT-ND6, NMBR, CHRNE, RAB27A, NT5C2, PLA2G7, CSNK1G2, SLC6A12, MRC1, NDUFS3, STK24, FABP5, HTR2B, RIPK2, STK3, NTSR2, DUOX2, KCNK3, POFUT3, CACNB3, NDUFA3, MAP3K7, DKK1, PAK5, PLA2G4C, GALNT2, MAPK11, TUBB4B, SGK1, SLC6A11, TAS2R31, SIRT6, PSMB9, KCNJ3, ATP1B3, MAP3K10, TNK1, FSHR, FLT3, ATP1A4, AOC1, HSD17B12, ALDH3A1, MAFK, HSPB1, CCR2, POLI, BDKRB1, DNMT3B, CASP9, ADORA2A, ABCC11, RPS6KB2, ALOX15B, STS, CFL1, NDUFB11, PLCB3, WDR48, KDM4C, AURKB, UGT2A2, ITGB3, PSMA3, FYN, GRIK1, CAPN1, ACADVL, PTPRS, MAPK14, CALCR, PNLIP, UTS2R, UGT2B10, CDK19, HSD17B7, GRK2, ABCC1, S1PR4, PSMB11, EPAS1, KCNJ8, FABP2, PRKAA2, MMP14, NR4A1, SLC7A5, PRKACB, HTR2C, RAPGEF4, CA5A, SLC25A5, GGPS1, CXCR1, DUSP3, STK32A, GLB1, AMD1, ROCK1, MPI, CALM1, SLCO1B3, GNAO1, CRBN, CTSL, MARK2, PSMB1, ARAF, GLI1, LOXL4, BMP4, PSMB6, PARP14, GRM1, FABP1, CYBB, NDUFA12, ALPG, SHBG, MAP4K3, ELANE, INMT, MARK3, SERPINA6, CMPK1, CCNB2, GSTT1, CTDSP1, CACNB2, TGFBR2, CYP2S1, NDUFB2, GPR52, PYGB, NR0B1, GABARAP, PLAA, COQ8B, PDE1C, CA2, LIPA, SULT1C2, MAP3K14, PAN3, DYRK1A, STK32C, AKR1B10, CCND1, BRS3, WNK1, GALE, SOD1, SLC6A3, BCHE, BCL2L2, HSPA5, FLT4, RXFP2, PLIN5, HSD11B1, MYOC, PRKCA, PON1, CX3CR1, PDE5A, PDE4C, F7, NDUFB8, HCRTR2, PPP2CA, EPHB3, KLK5, SLC22A3, LTB4R, CDK10, ADH5, CYP8B1, ABL1, SUCLA2, PSMC4, HSD11B2, TAOK1, SLC6A5, ADH7, KCND3, PDE1B, CYP2U1, NPPA, NAT10, WEE2, HTR3A, CDK18, PRKD3, GRIN2B, CSNK2A2, MAP3K9, SLC26A9, HRH1, UGT2B11, CSNK1A1, SLC6A9, STK17A, PI4KA, KDM2A, TGM2, HIPK2, ANPEP, ITGAV, TNNI3, DOHH, TYMP, GART, EEF1AKMT4, CDC42BPB, RRM2, RASGRP3, PMP22, CHRNB1, SMARCA2, USP2, SGMS2, CA5B, FKBP5, OLA1, NR2F2, TLR2, NPY2R, XBP1, DUSP1, SRMS, PRKD2, CDK15, FUCA1, GSTO1, CCR8, DOT1L, HRH3, CDKL2, RPTOR, CTSF, PPP1CC, SLC27A1, NDUFC2, CHRNA7, CDC42BPA, MAP3K13, PRKAB2, DYRK4, CD38, PRKAG1, NFATC1, CAMK4, MAP3K20, EPHB6, ITGA2B, CDA, RPS6KA3, TSNAX, CHRM1, GPR35, CACNA1E, FUCA2, ABCC9, MTAP, CCNB1, MAK, KISS1R, MYLK4, SLC7A11, CHRM3, RPS6KB1, CAMK1D, PNMT, PSMA4, ERG, HMGB1, MAP3K11, PSMB8, PIN4, ENTPD8, ADGRF1, CRYBB2, RORA, EZH2, ADORA1, SLC12A3, SELL, UHRF1, SLCO3A1, ARSA, FABP3, ABCC4, CHRFAM7A, CDK12, RARB, TNKS2, VCAM1, AMY1A, CACNA1G, PCNA, MAP4K5, P2RY12, EIF2AK4, ACAD10, PIK3CG, QPCT, FFAR4, UBE2N, NEK8, ERN1, AMY2A, MCL1, APLNR, KAT8, KDM4B, SLC10A2, CLK3, TUFM, VEGFA, RHEB, IL15RA, PTK6, CDK7, NTSR1, SLC16A7, PTGS1, TPSB2, CA9, TRIM24, SLC29A1, MBNL1, LYPLA2, NOD2, MEN1, TTL, NISCH, CAMKK2, FPR2, P2RY1, NDUFB3, BID, ITGAL, PTPN1, MTOR, P4HTM, XPO1, PDCD1, SCD, ADH1B, LDHB, RAMP1, CRYGD, ACACA, SULT2A1, SRPK3, CCNA1, MPG, FPGS, TIPARP, SI, GABRA5, SLC22A1, PDE4B, GK, MMP7, TYMS, CDK9, P2RX7, SMPD2, C5, FUT9, CASP6, PDIA6, UGT2A1, SCNN1G, ARHGEF1, ROS1, PARP10, FAAH, TPMT, SLC22A12, FARSB, CSNK2A1, DNM1, ROCK2, ABCC3, RXRB, IAPP, MARK4, ATIC, PSMA2, CYCS, POU2F1, AKT2, GOPC, SMC1A, PARP3, GRIN3A, RIOK3, PBRM1, CYP3A43, KCNJ1, CHEK1, MAPK7, GLS, OPA1, PPM1B, TOP1, KCNN4, HTR1D, SLCO2B1, NEK4, EGLN3, ABCB1, SLC5A2, GRM6, PLCG2, NFKB2, NAMPT, UGT2A3, F10, NLRP1, G6PD, SRPRA, CDC42BPG, DRD4, AK1, OGT, MKNK1, ARG1, SLC22A8, CSF1R, FOXO3, CAD, CRYGC, MIF, HBB, HSPA6, SRPK1, IL6, ALOX12, HTR1F, GPR55, MBL2, MT3, CYP3A4, PRKAG3, SLC10A1, SLC2A3, NPSR1, BCL2L1, ACOX1, DPYSL2, TMEM97, PDPK1, OGA, SIK1, BUB1, NPC1L1, CACNB1, PI4KB, CD4, RGS12, CACNA1D, FURIN, ST6GAL1, CYP4F3, MT-ND3, CASP7, SLCO1A2, PDE9A, PNP, RPS6KA4, HNRNPA1, RHOA, TAB1, PLA2G2A, PIK3R1, SRD5A1, MLNR, FKBP4, BRPF1, SULT1A1, GALC, PRF1, CHRNB4, TUBB, RPS6KC1, ADH1C, EHMT1, PAK6, EYA2, SGK3, HTR3D, GALR2, KDM5B, LTA4H, MMP3, DPP4, LOX, RET, ERAP2, CHRND, CA3, SAE1, P4HB, PPP1CA, BMP2K, SCN2A, NEK6, CASP1, ADRB3, HMOX2, NFE2L2, MITF, DLAT, NDUFB5, ETFB, CDC7, NDUFB6, PTBP1, SHH, SRC, SULT2B1, RYR2, CTRL, SIK2, CDH1, ALDH1A2, PDE10A, ANKK1, INPP5D, FNTA, PTPRJ, P4HA1, TAAR1, MAPK12, GRK5, SCN3A, ACP1, SMAD3, SRR, PHLPP2, AKR1A1, LGALS8, DMPK, GMNN, PSMB5, HTR6, MATK, CDK11B, SLC19A1, FGFR1, P2RY11, HDAC1, RYR1, CAMK2A, SP1, CDC25A, TCF7L2, INHA, DRD2, YWHAG, RARA, KAT2B, SMOX, GSK3B, GAA, MUC1, NUDT1, HSPA1A, CACNA2D4, ADORA2B, KDR, DCLK3, SLC16A1, MMP1, TF, GRM5, DAPK1, METAP1, GABRR1, IDE, F3, LOXL2, CHEK2, CYP4A11, MYLK3, MAP2K7, RRM1, NQO2, PFKFB3, THRAP3, SLC51A, TBK1, NOS3, TLR4, NAE1, STK16, PSMA1, CYP11B1, SENP1, MAP2K1, SCN7A, UGT2B4, CACNA1C, IKBKG, KDM5A, CTSV, CILK1, PTAFR, SULT1B1, GRIA2, CACNG1, UGT1A3, NDUFA2, TYRO3, ERCC3, LRP6, CCNH, BCL2L11, HCK, AGPAT2, BAZ2B, ADCY1, MAOA, GRIN2C, PAK4, ATF1, CASR, PKN2, KAT2A, CD274, AVPR2, KCNA1, CCR3, FGFR2, UBLCP1, AURKA, LMNA, AXL, NDUFAF1, CA14, TPSAB1, LYN, PIKFYVE, PTPRB, ASPH, UGT1A9, NMT2, LNPEP, VDR, MAP1LC3B, GSTA1, SYNJ2, PRSS2, HMGCR, P2RX4, HYAL1, SCN5A, PADI4, OXSR1, P2RY6, BRSK1, MME, APRT, DHFR, SSTR4, GALK1, ELAVL1, NDUFB7, GABRQ, ICMT, SUMO1, SLC26A4, CTH, UGT1A5, MT-ND2, CA13, MAP4K2, PTK2B, ACVR1, NR1H3, TK2, QRFPR, BDKRB2, FGF22, NR2C2, CLEC4M, CYP26A1, IDO2, ATP1A3, ADORA3, MYH10, CDK20, OR5K1, FGR, PIP5K1A, MANBA, PDE1A, ADCK5, PPP2R5A, LGALS1, CHRNA5, ILK, CACNG3, NDUFS2, PSEN2, CDC25C, EIF4A1, PLIN1, STRADA, NEK3, CYP2C18, PRKDC, SLC5A7, NDUFAF3, TP53, SLC43A1, ABCC8, PDK3, DNPH1, GNG2, TARBP2, MAPKAPK3, KCNJ5, TPM1, CHRNB3, GBA3, ATP2A2, PRSS1, STRADB, ADRA1B, OXER1, SLC1A1, MDM4, HIPK4, NCEH1, NTRK3, PSMA8, CPT1A, SLC15A2, GABRD, RIPK4, PLK3, CAMK1, PARP6, KCNK2, NDUFA9, TSG101, SELP, ACVR2B, GSR, TUBAL3, SYNJ1, BBOX1, ATP1B1, P2RY14, TNFRSF10B, KCNN3, ATM, REN, AVPR1A, STK38L, MAP2K2, GAD1, PABPC1, SERPINE1, TNK2, CFTR, GRIK5, INPPL1, PTGES, SLC13A3, ADRA2C, GABRA6, SORD, CYP2E1, WDR77, CYP19A1, RXRG, TNIK, PTGES2, COXFA4, MAN1B1, CHRNA6, TYK2, ATAD5, TACR1, ALOX15, EPHX1, CNR2, SLC2A9, TUBB1, MT-ND4, EP300, NAPEPLD, BCR, FLT1, MAP3K4, EEF2, JUN, MAP2K3, SLC1A4, MNAT1, DDR1, CBR3, THRA, PTGFR, MAP4K1, ME3, UCK1, GABRG1, CNR1, MAN2B2, CDK2, DRD3, HK2, RAB10, CCNE1, SCNN1B, HSD17B1, AK2, SULT1A3, SYK, NDUFS7, PDK1, SIRT5, PLK4, FASN, CYP2D6, CCL2, ASIC3, GABRB1, LGALS3, POLL, P2RX3, SLC28A3, OAZ1, DGKA, ALK, SELPLG, CRYAB, DCK, NR1I3, RUNX1, HRH2, NDUFV3, DNMT3L, TNNC1, MGAM, IRAK4, SMYD3, CDKL3, CYP2A7, GABARAPL2, PRLHR, DYRK1B, HTR5A, GCG, MAPK1, UBE2I, HRAS, PTH1R, RNASE1, TXK, CAMK1G, SLCO2A1, HSPD1, PRKAG2, MPEG1, SLC2A1, CDK11A, HUNK, EED, MGLL, FBP2, PPOX, SLC5A4, PCSK9, TERT, SSTR2, ENPP2, STAT5B, TUBB4A, SLC11A2, AKT3, HSF1, TMIGD3, CIT, SUCNR1, MPHOSPH8, UGT1A8, TRPC5, GAPDH, PHKG2, WEE1, COXFA4L2, PTPN12, TARDBP, MT-ND1, C3AR1, MAP3K3, SSTR1, RXFP3, PSENEN, TAS1R3, ATP12A, NR2E3, NR1H4, HTR4, CLK1, NDUFA5, ATAD2, NTRK1, PTEN, PTPRCAP, RACGAP1, EEF2K, DCLK2, ATP1B2, CLCN3, CACNG8, CACNA2D2, S100A10, NDUFV2, PDE4A, GLRB, MYO3A, EPHA7, NDUFAF2, STK4, CCKAR, PKN1, CBS, MAP3K15, ATP1A2, ALOX5AP, SFRP1, CLEC4C, GABRA3, EHMT2, EPHA8, CLK2, TXN2, LRRK2, PTGER3, CSK, MCM4, PROKR1, RPS6KA2, CACNG2, USP9X, YARS1, NR1I2, DCLK1, KCNQ1, NDUFS8, MYLK, YES1, DYRK3, ZAP70, CGA, TGFBR1, TPH1, GABRA2, ALPL, LTB4R2, CTSK, CHRNB2, SIRT1, LOXL3, FPR1, PYGM, SETD7, SOS1, MT-CO2, FFAR3, FOLR1, PLA2G2C, CACNA1A, NAAA, MINK1, NEU3, GRIA3, ICAM1, CCR5, MAPK10, MGAM2, NOS2, MLKL, USP7, KCNA2, PARP2, CARM1, PLA2G4A, CRHR2, CACNA1F, ADRA2A, PARP8, KDM5C, LIMK1, CDC37, GANC, ADRA1D, DNAJA1, ERN2, TRPM6, KPNB1, IRAK3, GUSB, SLC5A1, ADAM17, OPRL1, BRD4, STK17B, MC4R, SREBF1, PSMB7, PIM2, MAP3K5, SFTPD, CSNK1G3, CDKN1B, IDH1, SELE, VIPR1, CTRB2, NCOA2, BMPR1A, MAP3K6, WRN, HDAC11, IP6K2, METAP2, KCNH2, CA7, CDK8, TRPA1, PARP11, CRHBP, TDP2, DDX3X, NR3C1, PTPRC, DRD5, PARP1, CXCR5, PDGFRA, RAB6A, RAN, TACR2, ENPP7, STK33, SCARB1, PLK2, KEAP1, DRD1, PSMA7, SLC15A1, CYP2A6, HCAR3, MC3R, DCTPP1, GCK, TUBA1B, SLCO4C1, PDE6C, HTR3E, ACTR3, TP53RK, SLC6A2, CYP4F2, UBA3, GABRE, PLA2G4B, SLC28A2, STAT1, SLC22A11, ELOVL6, CYP2F1, NAALAD2, ALPI, EPHA6, PSMA6, HSPA8, FABP4, LIMK2, FGB, RAB29, MAP3K12, PTPRG, GRIA1, SLC6A13, NGFR, ERBB3, SLC22A2, TAS2R7, GABRP, NEK7, HTT, TSSK1B, CCNB3, JAK2, ATP2A3, CYP11B2, NCSTN, SNCA, KYAT1, TAS2R39, CACNA1I, HAO1, LPAR3, GSK3A, GSTA4, PRKG1, PAK3, SLC47A2, PDE2A, MAPK15, HTR3C, SKP1, OXR1, KIF20A, SHMT2, SLC6A4, TOP2A, HDAC8, PDE7A, CSNK1D, CYP2W1, HDAC3, SLK, RGS17, DDC, DNMT3A, NDUFS4, CACNG6, FFAR1, GPR132, WNK2, SIX1, CHRNG, CACNA1S, PDXK, VRK3, KIF11, KCNK9, ADCYAP1R1, FHIT, APH1A, GRB2, NCOR2, PXN, PIPOX, POLK, PRKG2, TEAD4, HPRT1, CACNG7, MAPK13, ALDH1B1, EZH1, PTPN2, RORB, PLA2G10, SCN8A, ATXN2, FMO3, SULT1E1, CTNNB1, CHIA, TTPA, AKR1C3, NTRK2, LATS1, UGT2B7, PLK1, AKR1B1, CTSD, IARS2, GBA1, HEXB, LATS2, NPY1R, MYC, PPARG, TXNRD2, MAST3, CCKBR, DAO, RPSA, NDUFA7, ESR1, PARG, CLK4, AADAT, GPR17, RGS4, TUBB2A, GRK1, CYP24A1, CASP2, GANAB, MARS1, DHCR7, MALT1, TRPV3, PTP4A3, FRK, CSNK1G1, AGTR1, NSD2, NDUFA13, CSNK2B, PDIA4, PRDX5, CYP3A5, APOBEC3A, NNMT, FGFR4, BTK, PRKD1, CDK6, MAP2K5, HSP90B1, JAK3, CYP2J2, UGCG, PDK2, SLC1A5, CDK5R1, USP1, RARG, PRKCB, ESRRG, HCAR1, GBA2, NQO1, NEK2, PDGFRB, TRPV6, PIK3CB, OXTR, RABL3, PKM, CDK17, EPHA1, MBOAT4, MYT1, HLA-A, RAD51, CHRNA1, MAPKAPK5, MAP3K1, FCER2, GLO1, SULT1A2, HTR7, ENPEP, GDA, NEK11, MELK, SPHK1, TLK1, PROC, PAX8, SLC6A8, PRNP, FOXO1, MAOB, HIPK1, HIF1AN, SSTR3, TAOK3, HPSE, MPO, NR5A1, CXCR2, CERT1, CISD1, HASPIN, TYR, TRPM2, GLRA2, HDAC10, RAF1, CASP3, SLC18A2, NDUFC1, HTR1B, AHR, FER, GABRG2, MC5R, NFKBIA, AOC3, MAP2K4, TNKS, BAK1, HRH4, GRM2, SOAT2, BCL9, SGMS1, SEPTIN9, STAT6, UGT1A10, CCL5, HSP90AA1, APP, GNB1, EPHA2, RXFP1, PLA2G1B, CYP4F8, TUBA3E, ST14, GLRA3, ALDH1A3, ACR, CBR1, LIPE, MMP9, BACH1, FUT7, RRM2B, PRKACG, AKT1, SCNN1A, UBA2, TACR3, BCL2L10, ADRA1A, CACNA1H, NDUFAF4, CRAT, GABARAPL1, P2RX2, NET1, BHMT, MAPK9, PRKAR2A, GNAS, EGR1, TXNRD1, KLF10, CDK16, DCXR, PASK, FKBP14, CHRNA2, CNKSR2, ABCC10, BARD1, IL6ST, TTK, GPBAR1, PYGL, GSTP1, GSPT2, BAD, POLB, BRAF, SLC5A11, TBXA2R, NMT1, TNFRSF1A, GABBR1, TUBB2B, NUAK1, ADK, FFAR2, EPHA5, CTSC, PKN3, PRKCD, CYP17A1, OPRM1, NPM1, HTR1A, ST3GAL1, ITGB1, MT-ND4L, GPR84, CACNG4, BCL2, TMPRSS11D, SLC9A1, SLC29A2, GAD2, TDP1, SMPD1, PGK1, CPN1, GPT, L3MBTL1, NCF1, CYP46A1, EGLN2, PRKAA1, NEU1, PI4K2A, OR51E2, SLC22A9, TNNI3K, CACNA2D1, ENPP1, NDUFA11, ACLY, CES1, ACOX3, PDE3A, MMP13, TPK1, CIP2A, EPRS1, NAPRT, SBK3, TSHR, ADA, IPMK, CHKA, GABRR2, ABHD5, CACNA1B, ATP2A1, DAPK2, GLP1R, CETP, HES1, PIK3C2G, CREBBP, ATR, TUBB3, NDUFB1, MAPK3, GNA15, PEBP1, ORAI1, NT5E, TKT, SLC25A6, NCOA3, DDO, ACSL5, DDR2, TLK2, GRIK3, EEF1A1, COQ8A, SLC29A4, TUBA1A, PINK1, CYP1B1, FCER1A, NGF, PAICS, IMPDH1, LGALS7, SLC22A5, GAK, DDAH1, CYP2A13, PGF, GHSR, NUAK2, PIP4K2B, HDAC2, PTPN9, HSP90AB1, PHGDH, ABAT, NDUFA6, CREB1, DDX6, ATG4B, GRIN1, DDX1, TREH, PRLH, MTNR1A, ABCC2, SGK2, MAN2B1, GLA, KLF5, UGT1A4, ERCC5, ACAT1, AOX1, MAPK6, APEX1, FTO, PSMB4, PGR, ALB, NR3C2, AR, BMX, BLM, ADH1A, SENP7, ENPP3, TNNT2, PLG, APOBEC3G, TAS2R46, NIM1K, ULK1, PGGT1B, ESR2, DCLRE1A, ENTPD2, PTPN11, TRPM8, EGFR, SUZ12, GRK6, MAPDA, BACE1, ENPP6, TPPP, LGMN, CYP1A2, MYO3B, SAMHD1, CASP8, MDH1, TXN, CHRM5, IL2, CCNT1, DTYMK, PIK3CD, ACHE, S1PR1, ABCB11, HSD17B10, EPHX2, TESK1, XDH, GSTK1, SPHK2, ADAM10

Column: supplementary_table_8_bbaf229.xlsx-Sheet1-Gene
Genes (884): MEGF9, SERPINA1, IKZF1, PDE2A, PIGR, CXCL5, ADAMTS12, BPIFA1, MAVS, IRF7, CTSL, PADI4, PRRG2, CDK5RAP2, HYDIN, MAPKAPK2, ETS1, IL31, PTGS1, CD83, RNF186, INPP5D, CRLF2, IFNA10, PLVAP, ATG16L1, TFF2, KATNA1, LIMK1, TTC33, TMEM151B, IRF8, WDFY4, CFLAR, RSPH4A, ZNF300, PGAP3, MACIR, DNAH11, SCGB1C2, ERBB3, TMEM80, IKZF4, DNASE1L3, GPSM1, GZMB, DDX6, CCL18, MCIDAS, TLR3, P4HA2, IL5, ARAP1, IL4, TLR6, VDAC1, HADH, AFF3, SLC37A1, MANEAL, ELN, STAT3, HLA-A, MPO, CD27, IFNA2, CST2, TNFRSF9, USHBP1, CTSB, PFKL, IFNA4, PPIP5K2, ADRB2, HRAS, IFNA13, NGF, CDC37, PLAT, MMP13, SLC12A5, MARS2, IL9, NOTCH4, TCF7, DNAH5, ACOX2, DNAH9, LTA, SLPI, FEN1, PRR12, BOLL, DEAF1, IL6R, GPX5, IL25, TFF1, CTSS, HRK, RPL6, FCRL3, HLA-B, LY6G6C, MYRF, STAG1, ATP13A2, RCN3, RPP25L, RSPH1, FCRL1, CD40LG, CCL27, ISG15, S1PR2, MYD88, PTPN11, ORMDL3, BLK, TSBP1, LTC4S, CTLA4, IL17RB, AREG, TNFRSF4, MX1, DRC1, TTC34, ILF3, TEC, SLC35B2, IL7R, SLU7, ZNF438, ENDOU, DNAAF5, TJP1, PLCB2, CTRL, NDUFA6, DDAH2, ANKRD55, DCLRE1B, RENBP, PSMG1, NUP88, TMEM258, IL2RB, EIF2AK2, DEFB1, DOK6, RUNX1, HMOX1, BACH2, PRG4, DNAAF1, DNAI1, KPNA4, SNAPC4, RBM17, NFKBIA, IL33R, CCL7, DNM2, PMPCA, CCR2, ALOX15, AAK1, FADS3, CHIA, CDKN2D, ZC3H7A, SHE, LY6G5B, TAF3, ALB, CXCR3, SPRED2, YRDC, IKBKE, DGKD, CYSLTR2, TBC1D10A, CLDN1, SDF2L1, PFKFB3, CCL26, HORMAD2, IDUA, FCER1A, GSDMB, LAT2, CCDC116, BORA, GPT, PLCL1, CD226, PXK, FCGR2B, NAB1, TRPV1, IGSF3, CD86, PUS10, CCDC157, AARS2, PSMD3, TAC1, PARK7, AGTR2, JAK2, CEP170B, RSPH9, PADI2, FLG2, COMP, RAVER1, CASP10, IFNA14, SKP1, PRKCH, OMP, SIGLEC8, KIT, GLS, LY6G5C, TMPRSS3, ODAD2, CASTOR1, B3GNT2, S100A7, CST1, TRAK2, CSF2, ADAMTS3, DGKA, TAGAP, CCL13, SDHB, FCRL2, COG6, TPD52, CCL22, AIRE, EPX, CCL2, AGBL3, HLA-DQA1, PEX13, CD40, YPEL5, IL1A, LTF, PTGS2, BAG6, CD209, STAT6, DDA1, CKM, IFNA17, CXCL1, RNASE2, OPN1LW, CASP1, CDCA4, RPAIN, INS, FAM76B, IFNGR2, TGFB1, ZGLP1, ICAM1, NRP1, ICAM3, TIMP1, COL10A1, GATD3, PPP1R1B, CAMSAP2, PHF24, TMEM50B, DEFB4A, PSMB8, BST2, NKD1, CCL4, TAS1R2, RRAS, HLA-DQB2, SELL, KRI1, CLNK, POLR1C, DPP4, ANKLE1, NCR3, FCRL4, IL18, TMPRSS2, TRAF3, JAK1, RORC, PADI3, CDK2, CD4, TNFRSF14, CYSLTR1, FN1, GAK, BUB1, DNAH8, NUTM2E, PTTG1, PMEL, ANXA3, IFITM3, ARL14, MPIG6B, HLA-DRB5, FCGRT, RTKN2, BNIP5, HLA-DQA2, FLI1, SNN, IL12RB2, RSBN1, ZBED8, DNAJC28, CCP110, GPX2, MRPS28, ACAN, RFTN2, NFKBIL1, CD1C, QTRT1, TAS1R3, IFNA21, IL6ST, IRF4, LCE3C, SLC4A10, ACE2, C5, PIP4K2C, IL2RA, ARHGAP4, TMEM187, INPP5B, LONRF2, IFIH1, CD80, TNFSF4, IL5RA, TESC, CXCL10, IFNA16, STAT4, DRC4, KLRB1, ARID5B, RIGI, CTTNBP2, TLR1, LRRC3C, BABAM1, SLC26A1, IL1R1, ICOS, IFNA8, RSL1D1, MYMX, LEF1, ARID3C, FCGR2A, SELP, MSH5, IL1B, GSDMA, DYRK3, IFNA7, NR2F6, SF3A1, PXT1, ERV3-1, SPATS1, ABHD8, TMEM175, GPX6, SLC44A2, HPGDS, RNFT2, ATG5, ACTB, IRF5, UPK2, PI4KB, FCER2, NCAM1, EOMES, CTSG, CDHR3, IL11RA, CD28, F3, DNAAF2, LRRC32, SPP1, COMMD1, NAA10, HLA-DRA, PLD4, ACE, RPH3A, CCL21, PCDH1, AVPR2, CD69, RNF212, CXCL8, INAVA, HIPK1, HTD2, DNAAF11, AHR, LAMP1, REN, SLC25A28, PEDS1, EIF4H, FBXW8, DNLZ, SERBP1, MAPK13, IL3, DNAI2, IRF3, ADM5, RNASEL, TLR8, ADAMTS4, KNG1, HES5, SPINK5, DNMT3L, TTR, IL6, PLCH2, FNDC1, SCGB1A1, HMGB1, PHTF1, NOD2, CKMT1A, TLR2, SEC16A, ITGAM, PDGFB, NKX2-3, ELANE, CD38, PDE4A, NFATC1, IL21, FCGR3B, BLTP1, SNX20, CDHR5, LRRC56, PEX1, CYLD, GRHL2, TSLP, CCDC187, VPS37C, PPIL2, ITGAX, GGT6, CRTC3, OAS1, IL15RA, IL10, AOAH, CARD9, SLC26A4, TMCO4, SPMIP1, TAS2R4, CD5, CD19, HLA-DRB1, C1QBP, GNAT3, LMNTD2, CCR7, NCOA5, BCL2L15, IL20, ZNF365, IRAK1, TNIP1, SFTPD, RBM48, CLEC4M, FLACC1, ZMYND10, TAP2, TNF, SLC26A8, ABHD16A, CCR5, PRDX6, IL19, LY6G6D, MMP9, TRAF6, PTGER4, LTB, IL33, SOD2, ICAM5, PAPOLG, LCE3B, LRRC18, DHX33, AP1M2, NFKB1, PPP1CB, UTS2, CD2, CLBA1, POU3F1, OCEL1, FDX2, PSMB9, DHX58, KCTD6, SUOX, PADI6, FGFRL1, ERVFRD-1, GPX7, PRMT1, HCFC1, ATP12A, MECP2, CUX2, MUC5AC, FADS2, PHF19, THNSL2, APOM, RNASE3, GALT, FOXP3, CLDN7, IFNAR1, AHNAK2, ATP9B, PRRC2A, AGTR1, REV1, NEMP2, IL13RA1, PTPN2, PTGER3, CRYGC, NLRP3, ZPBP2, ITGAE, CCL3, RPP14, ZC3H12D, COL2A1, KIF21B, SYK, ANPEP, IQGAP1, EGF, CD8A, PSMD5, SEH1L, RGL1, KLK11, NELFCD, MBL2, GHITM, TAP1, RPL3, ADAD1, JAZF1, IL2, RCC2, ANXA6, DNAAF3, ABHD6, HLA-DPB1, RAD50, SPNS2, RABEP1, FAM107A, PXDNL, NOTCH1, LST1, NOSIP, IFNL1, TAS2R20, ASZ1, REL, PRSS57, IFNL2, CPT1C, SLC22A5, TBX21, GPX8, LBH, CXCL2, PRXL2B, FLG, HECTD4, NFKBIE, TLR7, IL1RAP, CLCA1, PELP1, CXCL9, SPATA31F1, UBE2Q1, MYBBP1A, TLR9, PNPLA1, TRPA1, CDK6, PER3, TXK, STRADB, CD58, KLRG1, CPA3, GOT1, DNAAF19, SAG, INPP5E, SCAF1, ALOX5, ADAM17, KCTD20, OSBP, FURIN, PGA4, VCAM1, CAPN11, ENTR1, DUSP22, FLNB, CCL19, TNFAIP3, EPS8L2, CCNO, NEUROD2, BSG, DRD4, POSTN, TBK1, TNFSF13B, CCR3, TRPM5, OSM, DNALI1, TDRD10, IL15, CFTR, PRF1, YPEL1, CWC15, RTTN, MAGI3, FAM167A, GTPBP3, RIMBP3C, GINM1, CCR6, LY6G6F, STARD10, JUN, PGA3, GPANK1, TSLIG3B, SMIM20, MAPK3, ANKRD42, RSPH3, CD200R1L, BCL9L, ATP6V1F, SMIM3, TNPO3, CRP, FRAS1, IFNB1, DGKQ, STAT1, PYM1, CCDC40, OCLN, MUC7, IL17A, IL17F, PLA2G2E, CCL24, FOXJ1, C1orf122, CCL11, ACTR2, PNMT, DEFB103A, HLA-DOB, GPX3, PTPRC, IL20RB, IFNA5, NOS2, IL32, ITIH4, PRKCQ, KCP, IFNG, GPR25, GATA3, EXOC2, PLCL2, TAS2R38, STAT2, IL10RB, ERVW-1, FAM3D, MVB12A, MRPL4, FPGS, TLR5, TXNDC11, PXDN, F2, MRPL34, PRG2, SIGMAR1, IRF9, ACSL6, ADAMTS5, CPA4, TMPRSS11D, CLC, C1QTNF2, CILP, RNF215, CYP3A4, PRTN3, NCR2, BPIFB2, TLR4, IL13, KIF5A, RASSF7, IRF1, IL20RA, HRH1, SPECC1, CSF3, CSNK2B, PPIL4, APOBEC4, CDH22, GDF5, BTNL2, CKMT2, CAMP, RAD51B, BCL2L12, ANO8, AGT, ICOSLG, PPP1CA, RAB5B, SH2D3C, SAA1, PTPN22, SMG7, DAGLA, L1CAM, CCL17, C1orf141, TLE3, SH2D3A, IKZF3, CCRL2, STARD3, IL7, MAPK14, ATP4A, ETV7, SAA2, TRPM2, GAPDH, BRWD1, TAB1, CCL20, MUC5B, TYK2, UBASH3A, ARPC5, FAM133B, C6orf47, ICAM4, OLFML3, PRDM1, RPS26, EPHA10, AIF1, IRGM, SLC19A1, TRAF1, PPARG, RAB3IL1, LIF, RNF182, CKB, FLNC, CEP43, NCF2, RCAN1, CD55, IL22, CASP8, IFNA6, MYOM2, FBXW2, CCL5, TRPM8, CXCR5, CLTRN, SMTNL2, RASGRP1, CMA1, CCL23, PHRF1, GPR31, TCAP, CLIC1, YDJC, IL4R, CELF2, RBPJ, FCGR3A, CD68, SYNGR1, PADI1, HSP90AB1, SCT, CD200R1, IL23R, FADS1, SPMIP7, MMEL1, EMSY, PANK4, PGA5, CXCL11, PTGDR2, NR3C1, MTF1, DCTN4, DNMT1, SLC29A1, YWHAH, ACOXL, SLAIN2, DCTN3, CDK12, DRC5, OTUD3, CLEC7A, AP4B1, CCDC39

Column: supplementary_table_11_bbaf229.xlsx-Sheet1-Gene
Genes (404): UGT2B7, CA4, TGFB1, FLT3, NFE2L2, CD44, GSTP1, MAOA, MMP9, MAP2K4, UGT1A3, CCL2, PLAU, APRT, MT3, CLCNKA, FAAH, HTR1B, MC2R, KCNQ2, SLC10A2, SLC16A7, PPP1CC, MAP3K11, RASGRP3, ABCC6, CES1, SYK, CALM1, S100A8, CA6, CYP3A5, CSNK2A1, FKBP5, ADA, PRPS1, MAOB, SLC22A12, CCL20, UGCG, REN, PLA2G1B, XDH, OGA, MYD88, NR3C2, RIGI, DPP4, LIG1, EIF2AK2, ADRA1A, NOX4, CHRM2, IL37, IL10, KDM4E, CXCR1, KARS1, SLC6A2, PLA2G4A, IL1B, BIRC7, NCOA1, HTR1E, IGFBP3, ASIC1, GSTM1, AR, GAA, CA5B, CCNA2, CRP, UGT1A7, PRKCD, CYP24A1, DARS2, CYP3A43, TRPV1, CHRM4, ADRA1D, LCK, CACNA1S, TIMP1, GDA, NOS1, BCHE, GABRA1, IL6, SLC5A2, IL16, CA9, CASP1, HSD17B2, CYP1A1, SLC6A4, SLC10A1, ESRRA, ADRA2A, HPRT1, SLC17A5, CYP4F3, SLCO1A2, HSD17B3, CCR6, P2RX7, MEFV, SLC22A7, HSD11B1, GRB2, ADRB2, LPL, HTR2B, CCR5, CYP17A1, IL17A, CHRM1, ADCY1, UGT1A10, ABCC2, HEXB, OPRK1, LAP3, SLC2A9, HTR2C, ALB, CXCL8, TNFSF11, ADRB3, MKNK1, ADRB1, HTR3A, MMP12, TSPO, NOS3, NOD2, PRF1, CRH, SLC11A2, CLEC12A, SLC22A8, G6PC1, GSK3B, DRD2, INPP5D, PGC, UGT1A1, TMIGD3, TLR5, OPRD1, APOE, RXRA, TLR2, HSD11B2, TERT, RELA, CYP19A1, PTX3, CALCA, PIM1, CHEK1, NTSR1, CAMK2B, ROCK2, AKR1D1, P2RY12, MMP13, TLR4, CYP2B6, HDAC1, KCNH2, NCOA2, CYP2A6, CST3, SLC16A1, SIGMAR1, AKR1C3, ABCC3, PTGR2, PLAA, SIRT1, CYP2E1, PNP, DUOX2, ABCC11, MIF, CA2, CDK5, CYP2C8, IL22, PPARA, CYP2C19, ADRA1B, F2R, ATIC, UGT1A9, APOA1, PIK3R1, HLA-B, ELANE, SERPINA7, HIF1AN, PDCD1, ESR2, PGR, SCN5A, HTR1D, TUBB1, CYP3A4, NR3C1, HTR6, GLB1, ABCB11, FSHR, HSD3B2, GPR35, SRD5A2, CA7, DRD5, TRPV4, CDK2, MMP3, YARS1, ABCG2, AKR1B10, ALOX5, CA14, PTPN1, KCNQ3, F7, VDR, ADRA2C, AVPR1B, ERG, SULT1A3, CA3, GLO1, BMP2, HTR2A, STAT3, UGT2B4, SLC22A11, F2, SLCO1C1, AMY1A, SERPINA6, CHRM5, UGT1A6, SLCO1B1, SERPINE1, PLD2, SCN10A, TREM1, CYP4A11, DRD4, HPGD, CLK1, HSP90AA1, MAPK10, ANXA1, HP, CR1, SLC22A9, CA12, PDE10A, ALOX12, AKR1C1, KCNA5, PDE2A, NLRP1, CACNA1I, F10, PRKACA, AKR1B1, CCL5, SRC, ASIC3, ACHE, ELOVL6, DRD3, HTR1A, PTGS2, MTNR1A, AVPR2, TNF, NR1H4, UGT1A8, PAK4, SFRP1, CYP2C18, KCNMA1, HRH4, STS, SCN4A, ABCC4, IL1R1, CYP11B1, TTR, HTR5A, CD14, HSD17B1, CSF1, CTSB, HRH1, NR1I2, CDK6, PTP4A3, ALDH2, ITGB1, IFIH1, RXRB, G6PD, ANG, BMP4, TOP2A, HNF1B, CYP2D6, SULT1A1, CD38, UMOD, LTA4H, CYP2C9, KDR, ADORA3, PLA2G2A, AMY1C, UGT2B15, IL1RN, CARD8, PIK3CG, SRD5A1, NGF, DRD1, IL18, LEP, ADRA2B, PPARG, POMC, CALCRL, SLC6A3, KISS1R, C5AR1, MMP2, ABCB1, UBE2I, MAPK14, CHRM3, IL1A, INS, PTGDR2, IL6R, CSF2, ADCY5, CYP11B2, PTGER1, MLNR, CYP3A7, CASP2, WDHD1, PPP3CA, ITGA2B, ATM, PTGES3, SLC17A3, OPRM1, MUC1, PYCARD, BCKDHA, SLC17A1, CA5A, NR0B1, CYP1A2, BACE1, S100A9, NLRP3, CCNE2, LDHD, SLCO2A1, BET1, MAPK1, ABCC1, SLC22A6, WEE1, NQO2, IL1RAPL2, MPO, CYP1B1, FABP4, DHCR7, ALOX15, PRSS1, HRH3, CBR1, NOS2, CES2, PNMT, PDE3A, SHBG, ESR1, CYP27B1, HMOX1, BIRC2, NAT2, PTGS1, PREP

Column: supplementary_table_12_bbaf229.xlsx-Sheet1-Gene
Genes (45): NR3C1, CYP1A2, PTGS2, CYP19A1, CXCL8, SLCO1B1, SRC, HSD11B2, NR1I2, MMP2, PTGS1, ALDH2, ABCC1, CYP11B2, MAPK14, SLC10A1, UGT2B7, SLC16A1, PPARG, ABCG2, XDH, CYP2C9, CYP2A6, CYP1A1, MMP9, PIK3CG, ALOX5, NOS2, CYP1B1, MMP3, CYP2D6, CYP27B1, MPO, VDR, F2, CYP17A1, CYP3A4, SRD5A2, PLA2G1B, CYP24A1, NR0B1, NCOA2, RELA, GLO1, OPRM1
